Paper: PMC4969662
Gene lists read by software from the paper's tables and supplementary files (Rummagene). Names were converted to human gene symbols, whatever the organism studied; row order is not kept.

Column: 12863_2016_421_MOESM10_ESM.txt--wikigene_name
Genes (149): ABHD16A, ADAMTS3, AIFM2, AKAP13, ALB, ALG9, ALOXE3, ANTXR2, APBB1IP, APBB2, ART3, ATP10D, ATP4A, ATP8A1, BBX, BCL2, BTC, CCDC81, CD47, CDH13, CDH23, CEP120, CEP162, CNOT11, CSN1S1, CSNK1G3, CTXN3, CUL2, CXCL3, DIXDC1, DLAT, DMKN, DOCK1, DOCK9, DST, DZIP3, ECHDC1, EDRF1, EGFR, EIF4E, EPHA5, ESR2, EXOC1, FER, FFAR2, FIG4, FUBP3, G3BP2, GABRB1, GALNT13, GALNT18, GAPDHS, GARNL3, GAS6, GC, GRID2IP, HIF1A, IFNLR1, IFT57, IL17RD, IL2RA, INPP4A, INPP5D, IQSEC1, IRGQ, ITIH5, KCNH5, KHDRBS1, KIAA0319L, KMO, LARP7, LIMCH1, LNX1, LRGUK, LRRC20, MAP4K3, MAU2, MED27, MORC1, MTHFD2L, MYB, MYH15, MYH8, NCAM1, NCKAP5, NMU, NRP1, NSG1, OCIAD2, OSBPL6, PARD3, PARM1, PBX4, PDLIM5, PDSS1, PER1, PFKFB3, PITHD1, PRDM6, PRKCQ, PRKN, RAB27B, RAD51B, RALGPS1, RALYL, RNF144B, RPS19, RUFY3, SCARB2, SCFD2, SGPP1, SHROOM3, SLC30A9, SLC4A4, SLC6A1, SLC6A11, SNRNP200, SNX24, SP140L, SPATA18, SRD5A3, SULT1E1, SYNE2, TAFA2, TBC1D13, TBC1D21, TEC, TECRL, TFDP1, THADA, TKFC, TMEM138, TMEM182, TMPRSS11A, TNXB, USO1, USP48, VCL, VPS4B, VWA3B, WDR64, WDR72, WWOX, YTHDC1, ZER1, ZFAND1, ZMYND8, ZNF177, ZNF536

Column: 12863_2016_421_MOESM3_ESM.txt--wikigene_name
Genes (470): AAK1, AASDH, ABCC1, ABHD16A, ABI2, ACOXL, ADAMTS17, ADAMTS3, ADGRB3, ADGRL3, AFAP1L1, AFM, AFTPH, AGO2, AGPAT2, AHNAK, AIFM2, AK8, AKAP13, AKAP6, ALB, ALG9, ALOXE3, AMBN, AMTN, ANKRD17, ANTXR2, ANXA3, ANXA4, APBB1IP, APBB2, APH1B, ARHGAP1, ARHGAP17, ARHGAP26, ARHGAP39, ARHGEF37, ART3, ASIC2, ATG13, ATP10D, ATP4A, ATP8A1, AUNIP, B4GALT2, BABAM2, BACE2, BARD1, BBX, BCL2, BEND4, BMP2K, BTC, CAMSAP1, CCDC183, CCDC81, CCL16, CCNI, CD200R1L, CD47, CDH13, CDH18, CDH22, CDH23, CDH6, CDR2L, CENPC, CEP120, CEP162, CFAP44, CFAP91, CILP, CLPX, CNOT11, COG1, COL14A1, COL22A1, CORIN, CPO, CPSF1, CREBL2, CSN1S1, CSN2, CSN3, CSNK1G3, CTNNA2, CTNND2, CTXN3, CUBN, CUL2, CXCL13, CXCL3, CXCL9, CYP27A1, DCDC2, DCK, DCUN1D4, DDX31, DEK, DENND1A, DGAT1, DGKG, DHX37, DIS3L, DIXDC1, DLAT, DMKN, DNAH7, DNAJC27, DOCK1, DOCK9, DRC1, DST, DYNC1I1, DZIP3, E2F2, ECHDC1, EDRF1, EGFR, EHD3, EHHADH, EHMT1, EIF4E, ELF1, ELP1, ELP4, ENAM, EPB41L4B, EPCAM, EPHA5, ERN2, ESR2, ETV5, EXOC1, FAM47E, FCN1, FER, FFAR2, FGD4, FGF12, FGGY, FIG4, FN1, FOXM1, FRAS1, FUBP3, G3BP2, GABRA4, GABRB1, GALNT10, GALNT13, GALNT17, GALNT18, GAPDHS, GARNL3, GAS6, GC, GFI1B, GLT6D1, GMNC, GNA14, GNRHR, GPC5, GPD2, GPLD1, GPR18, GPX5, GPX6, GRID2IP, GRIK3, GRIN2B, GRINA, GRM5, GRXCR1, GSDMD, GTF2I, H2BC3, HCN4, HDAC9, HID1, HIF1A, HINT2, HS3ST1, HSD17B2, ICA1L, IFNGR2, IFNLR1, IFT57, IL17RD, IL1RAP, IL2RA, IMMT, INPP4A, INPP5D, IQSEC1, IRGQ, ITIH2, ITIH5, ITPR2, ITPRIPL2, ITSN1, JCHAIN, JPH2, KCMF1, KCNH5, KCNK12, KCNK9, KCNMB2, KCNT1, KCTD16, KCTD8, KHDRBS1, KIAA0319L, KIF1A, KIF5C, KLHL29, KLHL5, KMO, LAMA4, LARP7, LARS1, LCN9, LHFPL2, LHFPL3, LIAS, LIMCH1, LNX1, LPP, LRGUK, LRRC20, LRRC28, LRRC66, MAGI3, MAP3K13, MAP4K3, MAST2, MATN3, MAU2, MCTP2, ME3, MED27, MOB1B, MOG, MORC1, MPG, MPHOSPH6, MROH1, MSH2, MTHFD2L, MYB, MYH11, MYH15, MYH8, N4BP2, NAAA, NABP1, NBEAL1, NCAM1, NCKAP5, NDUFA10, NFRKB, NHSL3, NMU, NOX4, NPRL3, NRP1, NRP2, NSG1, NSUN4, NSUN7, NTNG2, NTS, NUP214, OBSL1, OCIAD1, OCIAD2, ODAM, OLFM4, OPA1, OSBPL6, OSR1, OTOF, P3H1, P3H2, PAEP, PAFAH2, PAQR3, PARD3, PARD3B, PARM1, PARP16, PAX2, PBX4, PCDH7, PDE4D, PDLIM5, PDSS1, PECR, PEPD, PER1, PFKFB3, PFKL, PIBF1, PIK3R1, PIK3R3, PIN1, PITHD1, PLAAT1, PLB1, PLK1, POLR1A, POMC, PPARGC1B, PPAT, PPP1R9A, PPP6C, PRDM6, PRKCQ, PRKN, PRMT3, PTCD3, PTGR1, PTK2, PTP4A2, PTPRT, PUM1, PYCR3, R3HCC1, RAB27B, RAB28, RAD51B, RAD54L, RALGPS1, RALYL, RAPGEF1, RASA1, RASSF6, RBBP6, RBKS, RBM47, RBPJ, RCHY1, RERG, RHOH, RHPN1, RMND5A, RNF144B, RNF216, RPS19, RRP1B, RUFY3, SCAMP1, SCARB1, SCARB2, SCFD2, SCN5A, SCRIB, SDAD1, SDC3, SEPTIN11, SGPP1, SHROOM3, SLAIN2, SLC1A7, SLC2A13, SLC30A9, SLC39A11, SLC4A3, SLC4A4, SLC6A1, SLC6A11, SLC9A1, SMPDL3B, SNRNP200, SNRNP40, SNX24, SP140L, SPAG16, SPATA16, SPATA18, SPATA19, SPESP1, SRBD1, SRD5A3, SRPK2, STATH, STK39, SULT1B1, SULT1E1, SYNE2, SYNPO, TAFA2, TBC1D1, TBC1D13, TBC1D21, TCF7L1, TEC, TECPR2, TECRL, TENT5C, TEX12, TFDP1, THADA, THSD4, TKFC, TLE3, TM7SF3, TMEFF2, TMEM132B, TMEM132C, TMEM138, TMEM165, TMEM182, TMEM198, TMEM207, TMEM33, TMPRSS11A, TMPRSS11D, TMPRSS11F, TNXB, TPRG1, TRAPPC9, TRIM10, TRIM15, TRIM40, TRIM62, TRIM77, TTC23, TTC8, TTF1, TXNDC16, UBA6, UBAC2, UBASH3A, UBE3B, UFD1, UGT2A3, UGT2B10, UGT2B4, UPP1, UQCRH, USO1, USP24, USP3, USP37, USP48, VAV2, VCF1, VCL, VPS4B, VRTN, VWA3B, WDR12, WDR64, WDR72, WWOX, YIPF7, YTHDC1, ZBTB8A, ZC3H3, ZDBF2, ZER1, ZFAND1, ZFTRAF1, ZFYVE28, ZFYVE9, ZMAT3, ZMYND8, ZNF177, ZNF536

Column: 12863_2016_421_MOESM4_ESM.txt--wikigene_name
Genes (39): ADAMTS3, ADAMTS4, ADGRB1, AK8, AMBN, AMTN, ASTN1, CAMSAP1, CHST11, CLDN10, CPSF1, DCT, DDX31, DGAT1, GFI1B, GLT6D1, GSDMD, GTF3C5, KCNT1, LCN9, MED27, MROH1, NACC2, NSL1, NUP214, OSBPL3, PAEP, PARD3B, PRRC2B, PYCR3, RAPGEF1, RPS6KA2, RXRA, STEAP2, TSNARE1, UGGT2, WDR5, WDR70, ZC3H3
